Paper: PMC7616059
Source: Rummagene, which extracts columns of genes from supplementary tables. Genes are given as human symbols even where the study used another organism, and not in the table's order.

Column: EMS196544.nxml--Locus
Genes (8): SPRY4, FGF5, FGF3, CDH3, NRG3, GJB2, SLC13A5, LAMC3
